Paper: PMC9427514
Source: Rummagene, which extracts columns of genes from supplementary tables. Genes are given as human symbols even where the study used another organism, and not in the table's order.

Column: main.nxml--Gene
Caption: distances of CC receptors were used for designing the primers employed in qPCR reactions (**Table 1**)  Primers of CC chemokine receptorsCCR1CCR2CCR3CCR4CCR5
Genes (5): CCR1 CCR5 CCR3 CCR4 CCR2
